Paper: PMC12209822
Source: Rummagene, which extracts columns of genes from supplementary tables. Genes are given as human symbols even where the study used another organism, and not in the table's order.

Column: ccr-24-3335.nxml-Table_1-Gene
Genes (63): GNAS, FBXW7, BRAF, SMAD4, AMER1, FANCM, STK11, KMT2A, PRKDC, PIK3CA, PPM1D, NF1, ARID1A, JAK2, SMARCA4, ERBB3, CDK12, NRAS, PBRM1, CDKN2A, SETD2, ASXL1, ATRX, RB1, TP53, KMT2D, PTEN, ARID2, TERT, KMT2C, RNF43, CDH1, CREBBP, PIK3R1, EP300, BAP1, CHEK2, CTCF, TET2, U2AF1, AXIN2, EGFR, APC, KDM6A, BRCA2, BRCA1, SF3B1, DNMT3A, FAT1, KEAP1, HNF1A, NOTCH1, SOX9, KRAS, CIC, ERBB2, SPOP, ATM, JAK1, IDH1, SPEN, PTPN11, PTCH1

Column: ccr-24-3335_supplemental_table_2_suppts2.csv--gene
Genes (269): PPP6C, MGA, STAT3, TRIM28, COL2A1, PBRM1, TERT, MDH2, XPO1, NT5C2, MUTYH, TRAF3, GRIN2A, TNFRSF14, CYLD, XRCC1, PPARG, MSH2, RAF1, SDHAF2, PREX2, PRKDC, SMO, BRCA2, TGFBR2, SUZ12, APC, KDR, ERBB4, AKT3, CTNNA1, FOXA1, BRIP1, PALB2, ERCC2, CDK12, RAD51B, FGFR1, DNMT3A, ACVR1B, RHOA, B2M, VHL, AJUBA, DICER1, EIF1AX, SOS1, AKT1, PMS2, NYNRIN, GATA3, PTPN11, CDC73, PLCB4, FANCM, FANCL, FGFR3, NOTCH1, SRC, ROS1, ATRX, ERBB3, DACH1, POLD1, SDHA, RAD51C, AXIN1, PTCH1, PIK3CB, MYCN, AMER1, ATR, BRCA1, CDKN1B, FANCE, CNOT3, TMEM127, SPOP, MAP3K1, ASXL2, TNFAIP3, SMAD3, CDK4, CTCF, AXIN2, GNA11, BARD1, RRAS2, SDHC, CIC, FLT3, TRRAP, NFE2L2, BRAF, RNF43, FANCG, AIP, NBN, KBTBD4, MRE11, ESR1, EED, IDH2, MTOR, SETD2, MED12, STAT5B, RET, TGFBR1, PIK3R2, FANCD2, ARHGAP35, JAK2, ATP6AP1, BAP1, ALK, KDM6A, NTHL1, SDHD, H3-3B, POT1, PPM1D, ACVR1, TBX3, FH, SMARCA2, SUFU, FANCI, TP53, SMARCB1, CCND2, SMAD2, BLM, CCDC6, PIM1, KMT2C, PDGFRA, MAP2K4, FGFR4, CHD4, ARAF, CUL3, SDHB, CXCR4, WT1, CBFB, RIT1, HRAS, NSD1, PTPRD, PPP2R1A, RAD51D, CARD11, CDKN1A, CALR, RAD54L, CDH1, FOXL2, IRF4, FLCN, LZTR1, RB1, FANCC, RUNX1, EPHA2, SMARCA4, GRM3, TSC1, PIK3CA, FAS, CBL, FANCA, SOCS1, ARID2, CHEK2, U2AF1, BMPR1A, NTRK1, TCF7L2, GNA13, ARID1A, ASXL1, HOXB13, SPEN, CTNNB1, TRAF7, BCL9, NOTCH2, IDH1, NRAS, RHEB, BCL2, NKX2-1, STK11, MITF, BCOR, MAPK1, MLH1, ERCC3, NF1, NFKBIE, KRAS, GNAQ, PHOX2B, KMT2A, HNF1A, EZH2, MLH3, NTRK2, H3-3A, FGFR2, DDR2, CCND3, STAG2, GNAS, NSD2, FAT1, SOX9, JAK1, SF3B1, KDM5C, WRN, RASA1, RBM10, RAD50, SMARCE1, CCND1, MEN1, ELF3, RPA1, CDKN2A, FANCF, PTEN, CREBBP, PPP2R2A, CEBPA, NF2, PDGFRB, EGFR, MYC, MPL, KMT2D, NFKBIA, CDKN2B, MYD88, MSH6, ATM, EP300, SMAD4, KEAP1, RAC1, PIK3R1, TSC2, FBXW7, CHEK1, PRDM1, FUBP1, NTRK3, MAX, REST, TET2, JAK3, NOTCH3, PRKAR1A, CASP8, POLE, CSF3R, FANCB, MSH3
